Source: Rummagene, which extracts columns of genes from supplementary tables. Genes are given as human symbols even where the study used another organism, and not in the table's order.

Genes (741): PDIA6, LEO1, RPS19, ENO2, CCT8, KARS1, FSTL1, KPNA3, MRPL39, HSPA4, MRPL15, DYNC1I2, AHCY, FARSB, CS, ILF2, C1QBP, CSPG4, AKR1B1, PSMA7, PTBP1, NAA25, LAMP2, ALDH2, EIF3F, CAP1, ANXA3, HNRNPCL1, HNRNPH1, YWHAG, GCLC, RPS27A, ILF3, RPL8, CCT3, TPM3, GLUD1, FLNC, BASP1, POR, XPNPEP1, TOP1, PSMB1, H4C16, MAP1B, NUDC, ASPH, NPM1, GLO1, STRBP, SKP1, UBE2K, NOP2, GANAB, PDIA3, PSMD13, RANBP1, DBN1, CRTAP, ASMTL, SF3B1, SUB1, YBX1, PLD3, PSMA4, EIF2A, CD248, MVP, NEXN, TALDO1, PSME2, UGGT1, PUF60, HDLBP, MRPS28, ACTBL2, RPF2, HMGB1, HNRNPH3, NUDT5, CTSB, IDE, GSPT1, RALY, ACTA2, GDI1, SUMO1, U2AF2, RPS7, RPL10A, GPI, MANBA, NOC2L, TUBB4B, DHX36, MRPL2, HNRNPM, DNAJC8, SGTA, MRPL38, MYLK, H2AZ2, CPNE1, BCAT1, TUBB4A, HNRNPR, TUBA3C, ARHGAP1, RPL6, UBA1, TUBB1, MCM2, CTCFL, MARCKS, TUBA1C, PSAT1, DCN, EEF1A2, FTH1, MACROH2A2, PLS1, ALDH1A1, NES, RPL7A, PSMD3, CNDP2, EIF3L, ACLY, IPO7, RPS8, DYNC1H1, H1-1, PSMB7, TCP1, RBM3, EIF5, RPS25, PABPC4, SF3B3, PTMA, TXN, RAB1A, RPS15A, DEK, PAFAH1B3, PSMD12, HNRNPU, PUS1, CLIC1, EIF5B, RRP12, CALU, HNRNPA1, HNRNPA2B1, PGLS, DLST, CALM3, HMGCS1, HSPB1, FBLN1, DCTN2, VARS1, AP3D1, TPI1, TLN2, CPNE3, PABPC1, BTF3, EIF6, SET, PRKDC, TP53I3, HNRNPAB, ACTR2, AFP, SSB, DDB1, EHD2, PSPH, RPS9, SPTBN1, PFN2, RPL4, MOV10, TGM2, EIF3C, PSAP, CALD1, PFN1, PHGDH, SRP9, RPL7, HPRT1, MAGOHB, SRSF3, SAE1, KTN1, HYOU1, YARS1, PRPF8, SWAP70, SNRPA, MRPS30, UPF1, DCK, KHSRP, SRSF1, HSPA1A, EIF3B, P4HA2, MYH10, PSME1, DHX30, RAD23A, PSMA8, MRPS9, PSMA1, RSL1D1, KPNB1, XPO1, ENO1, TSN, PPP2R1A, NASP, SRM, COPB2, G6PD, HSP90AB1, HNRNPUL1, ARCN1, GART, PSMB4, SNRPB, ANXA4, CAPRIN1, CSNK2A1, SRP68, EEF1D, RUVBL1, ARPC2, FUBP1, SLIRP, MRPS34, CKB, YBX3, VCP, PSMC3, HDGF, ALDH18A1, PABPC3, LAMC1, EIF3A, SMS, PSMA5, GAPDH, CAPN1, AARS1, EIF4G1, XPOT, NAP1L1, ACTR3, PURA, NMT2, HSPD1, RUVBL2, AP3B2, RMI2, ASNS, MYG1, RANBP6, AP1B1, PDCD10, ALDOA, SH3BGRL3, FKBP9, PES1, CSE1L, CCT5, SEPTIN11, HSPA2, TEX10, COL5A1, VBP1, ALPP, MRPS22, SLC1A5, VASN, CAPZA1, GRWD1, TPR, BZW1, NUDT21, RRP9, AHNAK, SHMT1, RPS18, CFL1, FDPS, GBE1, ME2, ERP44, BSG, H2BC3, COL6A3, CDK11A, NARS1, ARF1, IL18, PSMD1, PUM1, ANXA5, MDH2, ACTC1, HSPA5, SHMT2, PLS3, MCM6, GSN, FN1, HNRNPD, SYNCRIP, DPP3, SNRNP200, CMPK1, EIF4G2, CNPY2, RPL3, ARHGDIA, GPALPP1, GPC1, EIF3CL, PPIB, PTGES3, COPZ1, CBX3, PTBP3, BRIX1, DDX39A, RBBP7, GSTP1, RBM8A, GTF2I, ACTN4, DNAJB11, P4HB, GDI2, EIF5A, APOD, HSPG2, CCT7, MYBBP1A, ETF1, SSRP1, PSMC1, KYNU, SSBP1, SUGT1, SNRPA1, PAICS, CKAP4, LDHA, NEU1, APOA1, BZW2, SFN, PRKCSH, SRSF2, CLUH, EIF4A3, PTPN6, COL2A1, CLIC4, WDR18, ELAVL1, HSPH1, SRSF8, PSMD14, DDX5, FLNB, ANXA6, DAP3, GSS, TXNL1, ELOB, YWHAZ, PSMB9, HNRNPF, RPL15, YWHAH, DNPH1, AHSA1, MDH1, TPM4, RPS2, CEBPZ, PGD, SRRT, ALB, CAPZB, FEN1, IQGAP1, SEPTIN7, DDX39B, H1-2, TXNDC5, PAFAH1B2, EEF2, H3-4, RARS1, PCNA, TPP1, UBA2, DHX15, TPM2, MYO1C, NFU1, MYL6, DCTN1, MRPL37, CLTC, DHX9, PZP, HADHA, CTR9, ERO1A, MYH9, BCCIP, PGAM1, COL6A2, PARVA, EEF1A1, DARS1, EEF1B2, PFKP, H3C15, CCT6A, MSN, RPL11, YWHAB, LMNB1, PSME3, LSM8, RNPEP, NME1, ESYT1, ACTN1, IMPDH2, RPLP0, PMPCB, HNRNPUL2, NUDT3, A2M, ALDOC, H2BC13, NME2, PPM1G, MRPL45, MCM4, BGN, USP7, FKBP4, NUCLEOLIN, P3H1, FASN, ANP32E, PTCD3, PELP1, POP1, CCT2, WARS1, CDC37, SNRNP70, RNPS1, AP3B1, LMNB2, EZR, NUMA1, COL12A1, COPA, EIF3E, MRPL13, DIABLO, MAPRE1, SRSF6, ANP32A, API5, PAF1, RBMXL2, MRPL23, TRIM21, FAF1, RRS1, YWHAQ, H2BC1, FKBP5, XRCC5, ACTA1, PLCG2, RBBP4, RAB7A, PSMB3, COL1A2, HARS1, ITGB1, COL6A1, IDH3A, MXRA5, LCP1, FERMT3, TNC, PPAT, RO60, CCDC6, CUTA, NACA, CRK, SERPINB9, ACTB, THBS1, DKC1, EIF3G, DLD, APEH, RPL26L1, RAD23B, HNRNPDL, MRPS23, GGCT, SRSF5, VPS35, PSMD7, VIM, EIF3I, HSP90B1, TPD52L2, CCT4, SUPT5H, MRPL19, HSPBP1, PRDX4, SNRPD2, AGRN, SRSF4, RPSA, DDX18, NRCAM, SNRPG, IWS1, SUPT16H, RPS4X, P3H3, PSMA3, TUBA4A, COL3A1, ACTG1, MCM5, TXNRD1, DUT, CAPNS1, EMG1, LRPPRC, XRCC6, PLEC, SFPQ, SF3A1, ANP32B, STIP1, RPL22, EIF5A2, MRPL49, H2BC21, YWHAE, SERPINE1, MCM3, PSMB6, ENOPH1, RPLP2, KRR1, PPP1R7, CALR, CSK, GMFB, DPYSL2, RPL18, LARS1, PGAM2, SRP72, SNRPD3, RPL12, PRPSAP2, SERPINB6, EEF1G, ATP5F1B, PDIA4, VCL, NMT1, TTLL3, PRKAR2A, DCTPP1, HNRNPA3, DRG1, RPL35A, TPT1, RDX, RRBP1, EIF4A1, EPHX1, NAA15, P3H4, KPNA2, TPM1, TFG, SNRPD1, HMGN1, TCL1A, MRPL1, ANXA2, TTLL12, IPO5, UBA6, NSFL1C, TUBB, PSMA6, RPA3, ST13, MACROH2A1, H1-5, UBTF, TXNDC17, IRGQ, ALDH3A1, RPL23A, RPL31, MRPL17, PSMA2, PSMB8, SRSF7, SLC3A2, PA2G4, CALM1, PLA2G4A, EBNA1BP2, CAVIN3, SND1, ECH1, LAMB1, UGDH, CBX1, PLOD3, NPEPPS, HEATR1, LSM6, OTUB1, HSPA9, H2AC1, PLOD1, EWSR1, HNRNPC, HSP90AA1, OLA1, CANX, PRMT1, PRDX1, HEBP2, LMNA, PFDN2, NAP1L4, PSMD11, RPS3, MZB1, CAPN2, HNRNPK, PRDX3, AHSG, SERPINC1, LDHB, H2AC4, ATXN10, MRPL18, CORO1A, ZPR1, PFAS, ADSS2, COL1A1, NOLC1, ARHGDIB, RPL5, PARP1, SLC2A1, SOD1, CLTCL1, SPTAN1, GAR1, CAVIN1, USP5, HEXB, TBCA, RCN3, APEX1, DDX21, ATIC, DDX27, CAND1, VAT1, RPS6, DCAF1, ATP2A2, PSMD6, SERPINH1, TPP2, SRP14, CORO1C, SRSF11, PPA1, UCHL1, IGBP1, H1-0, RANGAP1, DDX17, COPB1, FKBP10, TLN1, SNRPE, CALM2, SERPINB1, LGALS1, EFTUD2, GLRX3, COPG1, MRPS27, HSPA8, SEPHS1, RPS3A, HTATSF1, RPLP1, CTSD, FLNA, LSM2, TNPO1, USP9X, HSPA1L
Column: main.nxml--Gene
Caption: know how many autoAgs possibly exist. A total of 751 potential autoAgs were identified (**Table 1**)  Autoantigens identified by DS-affinity and their alterations in SARS-CoV-2 infectionTable 1 (with its own bibliography due to the nature of Table 1 serving as a database)HS-SultanA2MAARSACLYACTA1ACTA2ACTBACTBL2ACTBL3ACTC1ACTG1ACTN1ACTN4ACTR2ACTR3ADSS2AFPAGRNAHCYAHNAKAHSA1AHSGAKR1B1ALBALDH18A1ALDH1A1ALDH2ALDH3A1ALDOAALDOCALPPANP32AANP32BANP32CANP32EANXA2ANXA2P2ANXA3ANXA4ANXA5ANXA6AP1B1AP3B1AP3B2AP3D1APEHAPEX1API5APOA1APODARF1ARHGAP1ARHGDIAARHGDIBARPC2ASMTLASNSASPHATICATP2A2ATP5F1BATXN10BASP1BCAT1BCCIPBGNBRIX1BSGBTF3BZW1BZW2C1QBPCALD1CALM1CALM2CALM3CALRCALUCAND1CANXCAP1CAPN1CAPN2CAPNS1CAPRIN1CAPZA1CAPZBCAVIN1CBX1CBX3CCDC6CCT2CCT3CCT4CCT5CCT6ACCT7CCT8CD248CDC37CDK11ACEBPZCFL1CKAP4CKBCLIC1CLIC4CLTCCLTCL1CLUHCMPK1CNDP2CNPY2COL12A1COL1A1COL1A2COL2A1COL3A1COL5A1COL6A1COL6A2COL6A3COPACOPB1COPB2COPDCOPG1COPZ1CORO1ACORO1CCPNE1CPNE3CRKCRTAPCSCSKCSNK2A1CSPG4CTCFLCTR9CTSBCTSDCUTADAP3DARSDBN1DCAF1DCKDCNDCTN1DCTN2DCTPP1DDB1DDX17DDX18DDX21DDX27DDX30DDX39ADDX39BDDX5DDX9DEKDHX15DHX36DIABLODKC1DLDDLSTDNAJB11DNAJC8DNPH1DPP3DPYSL2DRG1DUTDYNC1H1DYNC1I2EBP2ECH1EEF1A1EEF1A2EEF1B2EEF1DEEF1GEEF2EFTUD2EHD2EIF2AEIF3AEIF3BEIF3CEIF3CLEIF3EEIF3FEIF3GEIF3IEIF3LEIF4A1EIF4A3EIF4G1EIF4G2EIF5EIF5AEIF5A2EIF5BEIF6ELAVL1ELOBEMG1ENO1ENO2ENOPH1EPHX1ERO1AERP44ESYT1ETF1EWSR1EZRFAF1FARSBFASNFBLN1FDPSFEN1FERMT3FKBP10FKBP4FKBP5FKBP9FLNAFLNBFLNCFN1FSTL1FTH1FUBP1G6PDGANABGAPDHGAR1GARSGARTGBE1GCLCGDI1GDI2GGCTGLO1GLRX3GLUD1GMFBGPALPP1GPC1GPIGRWD1GSNGSPT1GSSGSTP1GTF2IH1-1H1F0H2AFVH2AFYH2AFY2HADHAHARSHDGFHDLBPHEATR1HEBP2HEXBHIST1H1BHIST1H1CHIST1H2AAHIST1H2ABHIST1H2BAHIST1H2BBHIST1H2BLHIST2H2BEHIST2H3AHIST3H3HIST4H4HMGB1HMGCS1HMGN1HNRNPA1HNRNPA2B1HNRNPA3HNRNPABHNRNPCHNRNPCL1HNRNPDHNRNPDLHNRNPFHNRNPH1HNRNPH3HNRNPKHNRNPMHNRNPQHNRNPRHNRNPUHNRNPUL1HNRNPUL2HPRT1HSP70BHSP90AA1HSP90AA2HSP90AB1HSP90B1HSPA1AHSPA1LHSPA2HSPA4HSPA5HSPA8HSPA9HSPB1HSPBP1HSPD1HSPG2HSPH1HTATSF1HYOU1IDEIDH3AIGBP1IL18ILF2ILF3IMPDH2IPO5IPO7IQGAP1IRGQITGB1IWS1KARSKHSRPKPNA2KPNA3KPNB1KRR1KTN1KYNULAMB1LAMC1LAMP2LARSLDHALDHBLEO1LGALS1LMNALMNB1LMNB2LRPPRCLSM2LSM6LSM8MAGOHBMANBAMAP1BMAPRE1MARCKSMARSMCM2MCM3MCM4MCM5MCM6MDH1MDH2ME2MOV10MRPL1MRPL13MRPL15MRPL17MRPL18MRPL19MRPL2MRPL23MRPL37MRPL38MRPL39MRPL45MRPL49MRPS22MRPS23MRPS27MRPS28MRPS30MRPS34MRPS9MSNMVPMXRA5MYBBP1AMYG1MYH10MYH9MYL6MYLKMYO1CMZB1NAA15NAA25NACANAP1L1NAP1L4NARSNASPNCLNESNEU1NEXNNFU1NME1NME2NMT1NMT2NOC2LNOLC1NOP2NPEPPSNPM1NRCAMNSFL1CNUDCNUDT21NUDT3NUDT5NUMA1OLA1OTUB1P3H1P3H3P3H4P4HA2P4HBPA2G4PABPC1PABPC3PABPC4PAF1PAFAH1B2PAFAH1B3PAICSPARP1PARVAPCNAPDCD10PDIA3PDIA4PDIA6PELP1PES1PFASPFDN2PFDN3PFKPPFN1PFN2PGAM1PGAM2PGDPGLSPHGDHPLA2G4APLCG2PLD3PLECPLOD1PLOD3PLS1PLS2PLS3PMPCBPOP1PORPPA1PPATPPIBPPM1GPPP1R7PPP2R1APRDX1PRDX3PRDX4PRKAR2APRKCDBPPRKCSHPRKDCPRMT1PRPF8PRPSAP2PSAPPSAT1PSMA1PSMA2PSMA3PSMA4PSMA5PSMA6PSMA7PSMA8PSMB1PSMB3PSMB4PSMB6PSMB7PSMB8PSMB9PSMC1PSMC3PSMD1PSMD11PSMD12PSMD13PSMD14PSMD3PSMD6PSMD7PSME1PSME2PSME3PSPHPTBP1PTBP3PTCD3PTGES3PTMAPTPN6PUF60PUM1PURAPUS1PZPQARSRAB1AR [...]

Genes (747): DNAJC8, APEX1, HMGCS1, STRBP, RUVBL1, MVP, PSMA6, MCM5, ST13, LAMC1, FLNB, YWHAQ, SAP130, H2AC4, SF3A1, HDGF, PTBP3, LEO1, COL2A1, OTUB1, PUM1, PPA1, SHMT1, HARS1, VARS1, SHMT2, GTF2I, H2BC21, UGGT1, FAF1, SRRT, GLUD1, SRSF1, FKBP9, RALY, EIF2A, NRCAM, RPS27A, EPRS1, PLD3, PA2G4, GPC1, STIP1, CSNK2A1, CKB, SRSF4, PCNA, PFDN2, DARS1, ACTBL2, ANP32B, BRIX1, CAPN1, DYNC1I2, PTGES3, H2AZ2, HNRNPCL1, CSE1L, CEBPZ, MRPL15, DDX21, SNRPE, DDX17, RBMXL2, CBX1, NAA15, H3C15, HSPH1, SERPINC1, TPP2, PSMB9, EIF2S1, PFKP, MRPL45, EBNA1BP2, PRKAR2A, CDK11A, SRSF11, COL6A1, EIF3CL, CAPNS1, UBTF, KRR1, SRSF6, EHD2, H1-1, HNRNPC, PABPC4, CSK, DCTN2, GPI, PRDX1, NUDT21, EIF5, RPL10A, TFG, BCAT1, ASMTL, SPTBN1, USP9X, HSPG2, YWHAE, P4HA2, AP1B1, MRPS22, DEK, RPL5, CTR9, GPALPP1, PGAM2, TPI1, PSMA1, HNRNPD, RNPS1, HSPD1, EEF1A2, CAND1, HNRNPA1, MSN, UGDH, RBM8A, DDB1, RPS18, EZR, MAPRE1, ILF2, PFN2, GSS, CSPG4, MRPS30, IRGQ, GSTP1, TNC, ALDOA, HNRNPA2B1, CRTAP, TUBA3C, LAMP2, UBA2, EIF3F, CALD1, NAP1L1, AHCY, TPM3, EIF3C, PSME1, SRP9, RANBP6, ALDH18A1, PSMB7, SET, SFN, NARS1, NUDT5, GLRX3, HNRNPUL1, RPLP1, EIF3L, SFPQ, CD248, ANXA2, MRPS23, ARHGDIA, PLS1, MRPL13, BZW1, MYG1, TCP1, MAP1B, COPB2, RBBP4, MRPL23, TUBA1C, MARS1, FBLN1, MANBA, FKBP10, PRDX4, EWSR1, RPL6, CTSD, EIF6, COL6A2, YWHAZ, FDPS, DHX36, UBA1, OLA1, EEF2, PPM1G, FEN1, PTMA, SND1, RPLP0, P3H1, TXNDC5, RBBP7, CDC37, PPP1R7, COL5A1, PSMD13, RPL7, NFU1, EIF3I, FLNA, SLIRP, MOV10, MYO1C, ERO1A, H2BC3, DCAF1, RPSA, NSFL1C, EIF4G2, PSMA3, PLS3, TXNL1, HNRNPR, MRPL17, SYNCRIP, MCM6, BSG, MRPL37, MACROH2A1, PGLS, DLST, NME1, TSN, DUT, RPL4, GAR1, MARCKS, TXNRD1, NASP, RAD23B, CLIC1, SNRPD1, SH3BGRL3, H1-0, ALPP, HSPA5, COL3A1, CTSB, GCLC, LMNA, MYBBP1A, TPM1, LMNB2, H4C1, TUBB4A, HNRNPAB, HEATR1, ACTR2, RSL1D1, H2BC1, GLO1, CALM1, SUMO1, PDIA6, UCHL1, IPO5, RNPEP, PSMD11, ACTC1, PSMD12, YBX1, ENO2, LMNB1, AHSG, RPL11, EIF3G, MACROH2A2, MRPS9, PRDX3, RPS4X, NUMA1, ESYT1, HPRT1, APOD, MRPL1, IWS1, PSMB6, RPL12, DDX18, XRCC6, DIABLO, CKAP4, HNRNPK, HNRNPDL, CAVIN1, MRPS34, PLOD3, WARS1, PPIB, TPP1, ACTB, SNRPA, PSMD3, FLNC, PDCD10, SUPT16H, NPEPPS, ACTR3, SERPINE1, ACTN1, ERP44, TEX10, TTLL12, ARCN1, LSM6, SSBP1, DDX39A, FTH1, SNRPD3, PAFAH1B2, HSPA1L, GGCT, EIF4A1, ALDOC, MRPS28, P3H4, CCT3, PSMD14, YWHAG, PSMA5, MCM4, MXRA5, GARS1, ALDH2, DPYSL2, EIF3E, ANXA3, PLEC, HSPB1, CAPN2, NACA, EIF5A, SAE1, LSM2, APOA1, GDI2, NMT1, PSAP, PRKDC, ACTN4, ACLY, HADHA, PARVA, SRP72, DCTN1, CORO1A, RPS15A, ARHGDIB, DCN, DCK, H2BC13, API5, HNRNPA3, DDX27, POP1, SSRP1, BCCIP, EIF4G1, POR, RPL35A, YWHAH, MRPL49, SKP1, TPM2, RPS3, PTPN6, COPZ1, NOLC1, CAP1, DHX9, MCM2, U2AF2, ALDH1A1, MYLK, RPL8, PAICS, NME2, ENOPH1, ECH1, SRM, ACTA1, A2M, MYH9, AP3B1, MRPL19, MYH10, PZP, ANP32A, HNRNPUL2, HSPA8, PSMD6, ATIC, APEH, PGAM1, PLCG2, RO60, PSAT1, IGBP1, ENO1, SERPINH1, EEF1G, PPP2R1A, PURA, ANXA4, XPO1, KTN1, SNRNP200, THBS1, EIF3A, TLN1, PAF1, NEXN, HYOU1, DCTPP1, NEU1, CPNE3, ELAVL1, EIF4A3, SMS, CPNE1, VPS35, EIF3B, SERPINB6, RRBP1, PAFAH1B3, PSMB8, PSMD7, FKBP5, DLD, SRSF7, MAGOHB, TUBA4A, CFL1, LDHB, TOP1, TP53I3, GSPT1, CCT7, HEBP2, YBX3, BZW2, HDLBP, RPF2, RPS2, HSPBP1, CAPZB, CCT4, TUBB1, EFTUD2, SNRPA1, WDR18, KARS1, EEF1A1, ETF1, USP7, H2AC1, NUDC, VCL, HSP90AB1, PTBP1, ARHGAP1, GDI1, PSMB1, NOC2L, PTCD3, IPO7, TPT1, FUBP1, RPL7A, PFN1, VCP, CCDC6, PDIA4, RANBP1, RPLP2, CLTC, FERMT3, COL6A3, PLA2G4A, DYNC1H1, RPS8, C1QBP, PSMB3, VBP1, MDH1, RMI2, CANX, NMT2, SRSF8, RAB1A, SEPHS1, COPG1, HMGB1, PSMA2, TLN2, LCP1, GBE1, DDX5, PRPF8, ANP32E, KHSRP, DHX15, CS, NPM1, CUTA, ZPR1, GANAB, MDH2, PSME2, TGM2, EPHX1, SNRPG, RPL22, MRPL18, HEXB, CBX3, SNRPB, TTLL3, GART, FN1, ALB, HNRNPH3, PSMA4, ELOB, FSTL1, ITGB1, SUB1, PFAS, RPL26L1, SERPINB9, PLOD1, XPNPEP1, NAP1L4, BTF3, G6PD, LARS1, SRSF2, PRMT1, HNRNPU, PUS1, USP5, PABPC3, DDX39B, KYNU, PMPCB, FARSB, ME2, DBN1, CRK, PARP1, ASNS, SLC2A1, RRP9, YARS1, PSPH, MZB1, RPS3A, ACTG1, TRIM21, CCT5, TNPO1, AARS1, FASN, MRPL2, SF3B3, DAP3, ASPH, CAVIN3, SRP68, CNDP2, IQGAP1, P3H3, SERPINB1, NOP2, SEPTIN11, SPTAN1, RPS19, AKR1B1, XRCC5, HMGN1, CCT6A, AHNAK, RPS25, MRPL39, GRWD1, SNRNP70, PSME3, ARPC2, PSMD1, P4HB, COPA, DKC1, SUGT1, SEPTIN6, RDX, RPL23A, ATXN10, SOD1, SWAP70, RBM3, CCT8, UPF1, VIM, CALM2, PPAT, GMFB, VAT1, HSPA4, ARF1, PHGDH, MRPS27, PDIA3, DNAJB11, RRP12, RAD23A, PSMC3, SLC1A5, PSMB4, CALR, EIF5A2, HSPA2, TBCA, SRSF3, LAMB1, COPB1, RRS1, H1-2, LSM8, IDH3A, SRSF5, CAPZA1, HSPA9, CMPK1, PGD, TXNDC17, CALU, RPS7, RPL31, CLUH, CNPY2, HNRNPM, CAPRIN1, COL1A2, GSN, SARS2, HSPA1A, RUVBL2, ILF3, ACTA2, SLC3A2, PRPSAP2, LRPPRC, RANGAP1, SEPTIN7, RPS9, HNRNPF, SGTA, CLTCL1, PSMA8, H3-4, DNPH1, EIF5B, CALM3, UBE2K, ANXA5, SUPT5H, EMG1, MYL6, CCT2, PUF60, TXN, NUDT3, IDE, RAB7A, LGALS1, CLIC4, ATP2A2, TALDO1, RARS1, GAPDH, H1-5, RCN3, RPL15, AGRN, SF3B1, DHX30, COL12A1, XPOT, ATP5F1B, FKBP4, HSP90AA1, LDHA, TCL1A, RPL18, SSB, PSMC1, COL1A1, AP3D1, VASN, SRP14, TUBB4B, TPR, ADSS2, NES, HNRNPH1, MCM3, KPNA3, HSP90B1, TUBB, SNRPD2, IMPDH2, RPS6, RPL3, YWHAB, MRPL38, AFP, HTATSF1, PRKCSH, TPD52L2, NUCLEOLIN, PELP1, KPNA2, KPNB1, AP3B2, PSMA7, ALDH3A1, EEF1B2, EEF1D, BGN, ANXA6, UBA6, BASP1, IL18, AHSA1, DRG1, NAA25, RPA3, TPM4, CORO1C, PABPC1, PES1, DPP3
Column: mmc1.xlsx-GeneLists-Symbol
Caption: Multimedia component 1

Paper: PMC8872718
